Paper: PMC3362330
Source: Rummagene, which extracts columns of genes from supplementary tables. Genes are given as human symbols even where the study used another organism, and not in the table's order.

Column: grsb-6-2012-067.nxml--Symbol
Caption: butyrate infusion at ≥ one time point at a stringent cutoff, FDR < 5% (**Table 2**)  Genes significantly impacted by butyrate in the rumen epithelium detected by RNA-seq technologyIL22RA1MRASTMX2TBC1D16CD47PLEKHG6ODCFOSSLC4A5CD46C8orf58SZT2CD55LAMP2NSFCRCT1C6orf170CPEB4VSIG8SLC43A2SLC5A8PGLYRP2LPOSPRR3DSG1FAM20BZFYVE9PRKXIQSEC2RPRD2KLK10DNAJC5SBSNKRT75TGM2DUOXA2DUOXA1LBPCHST4ARRDC4GAS7TPPP3DSC1CDH26WDR47SERPINB2TBB3PSORS1C2LAPMAP7D1KLK12IGLL1PRSS53OSMRHKDC1IL17RCADH1CLY6DSERPINB5Aox4SPIRE2PRSS27ARHGEF18GPX3SNORA31KRT36CFBGPR22
Genes (63): CD55 SPRR3 DSC1 TBC1D32 KRT36 TPPP3 SLC5A8 SLC4A5 IL22RA1 KLK10 CD47 TBC1D16 SERPINB2 PGLYRP2 NSF SPIRE2 SBSN PRKX GPX3 IL17RC KRT75 WDR47 FOS HKDC1 C8orf58 FAM20B LAMP2 ARHGEF18 GAS7 PRSS27 DNAJC5 CFB RPRD2 TGM2 TMX2 DSG1 CPEB4 MAP7D1 CDH26 OSMR MRAS CRCT1 PSORS1C2 PRSS53 PLEKHG6 ADH1C ZFYVE9 SLC43A2 IGLL1 SERPINB5 IQSEC2 GPR22 SZT2 CD46 KLK12 ARRDC4 VSIG8 DUOXA1 CHST4 LBP DUOXA2 LY6D LPO
